Gene lists read by software from the paper's tables and supplementary files (Rummagene). Names were converted to human gene symbols, whatever the organism studied; row order is not kept.

Genes (5): IL10 IL13 IL2 IL4 IL5
Column: fmicb-08-02069.nxml--Genes
Caption: Table **1**  Primer sequences used for qRT-PCR to identify the mRNA transcriptIL-2IL-12αIFN-γIL-4IL-5IL-10IL-13TGF-ββ-Actin

Paper: PMC5671581
